Source: Rummagene, which extracts columns of genes from supplementary tables. Genes are given as human symbols even where the study used another organism, and not in the table's order.

Genes (393): AAGAB ABCB7 ABCG2 ACADM ACOX1 ACTG1 ADD3 AFDN AHSA1 AKAP8L ANXA6 AP1G1 AP1S1 AP1S3 AP2A1 AP2A2 AP2S1 AP3D1 AP3S1 AQR ARHGDIA ARHGEF7 ATP1B3 ATP2B1 ATP5IF1 ATP5PF ATP6AP1 ATR B2M BTF3 BZW1 C17orf75 CAD CALML5 CAPZB CAVIN1 CAVIN3 CCT8 CD46 CD55 CD99L2 CDC42EP1 CDC50A CENPF CEP131 CEP170 CEP55 CHLSN CHMP4B CKAP2 CLASP2 CLTA CLTB CNOT12 COMT COX6C COXFA4 CPM CPS1 CSTB CTNND1 CTPS1 CXADR CYCS CYP51A1 DAG1 DAGLB DDX18 DDX46 DDX52 DEAF1 DECR1 DLG1 DNM1L DNM2 DOCK7 DPY30 DRG1 DSTN DYNC1LI1 ECHS1 EDC4 EEF1G EIF3J EIF3K EIF3L EIF3M EIF4E2 EIF5B ELOVL5 EMG1 EPN2 EPPK1 ERLIN2 ETFA EXOC2 FAM162A FANCI FARP1 FLG2 FMR1 FOLR1 FUBP3 FUS GEMIN4 GIGYF2 GIT1 GLRX3 GNA13 GNAQ GOLT1B GOSR2 GPATCH4 GRSF1 GTF2I HACL1 HECTD1 HERC1 HIGD1A HIP1 HLTF HNRNPD HNRNPDL HNRNPH1 HNRNPM HRNR HSDL2 HSP90AB1 HSPA5 HSPA6 HSPA9 HSPE1 IDE IDI2 IK IL6ST IPO11 ITGB1 ITPR3 ITPRID2 JUP KCMF1 KCNK1 KPNA3 KRAS KRT18 KRT2 KRT33B KRT36 KRT6C KRT7 KRT79 KRT8 L1CAM LAMC1 LAMP1 LDLR LIG3 LIMCH1 LMAN2 LMNA LMNB1 LSG1 LUC7L3 MAP7D3 MED15 MET MICA MICOS13 MISP MKI67 MLEC MOSPD2 MPHOSPH10 MPZL1 MRPS22 MRPS35 MTX2 MYADM MYBBP1A MYCBP MYO10 MYO18A MYO1C MYO6 MYOF NACA NAP1L4 NCBP1 NCKAP1 NDC1 NDRG1 NDUFA12 NDUFA9 NDUFB10 NDUFS1 NDUFS4 NEDD1 NEDD4L NFIA NHERF2 NIBAN2 NMBR NONO NPM1 NUCB1 NUMA1 NUP155 NUP160 NUP93 NXF1 OAT ODR4 P4HA2 PA2G4 PALS1 PCBP2 PCYOX1 PDCD11 PEBP1 PIGS PIP4K2C PKN2 PLEKHG3 PLXNB2 PNO1 POLR2B POLR2E PON2 PPHLN1 PPIB PPP1R18 PPP2R1A PROCR PRPF31 PRPS1 PSMD2 PTMA PTPN1 PVR RAB11FIP5 RAB18 RAB34 RALY RAVER1 RBM12B RBM28 RER1 RFC1 RFC3 RFC5 RGPD8 RIF1 RMDN3 ROR2 RPA1 RPL10 RPL14 RPL15 RPL18 RPL19 RPL21 RPL22L1 RPL24 RPL27A RPL28 RPL29 RPL35 RPL5 RPL6 RPLP1 RPLP2 RPS13 RPS14 RPS15 RPS2 RPS24 RPS25 RPS28 RPS9 RPSA RRP1B RTRAF SACK1H SAFB2 SART1 SCARB1 SCP2 SCRIB SDCBP SEC22B SEC63 SELENOI SERPINH1 SF3B6 SIGMAR1 SKP1 SLC16A3 SLC19A1 SLC38A2 SLC39A6 SLC3A2 SLC7A5 SLC7A6 SMARCA5 SNAP29 SNRNP40 SNRNP70 SNRPD2 SNRPF SNTB2 SNW1 SPAG9 SPTBN1 SPTLC1 SRP72 SRPK1 SRRM2 SRSF10 SRSF9 SSR4 STAG2 STAT3 STEAP3 STK26 STK3 STON2 STX10 STX4 SURF4 SYNCRIP SYNGR2 TARS1 TBC1D15 TBC1D4 TBL2 TBL3 TFG TFIP11 TGOLN2 THOC1 THOC2 THOC5 THOC6 TJP2 TLN1 TMED2 TMED5 TMEM97 TMPO TMSB10 TMX2 TNPO2 TNS1 TOP2B TPBG TPD52L1 TPRN TRA2B TRAM1 TRIM27 TSPAN4 TTC1 TUBA1B TUBA4A TUBB TUBB4B TUBB6 TUBGCP2 TXNDC5 U2SURP UBA1 UBTF UHRF1 UNC45A USP10 UTP3 VAMP8 VANGL1 VASP VAT1 WASHC4 WDR11 WDR12 WRAP73 XPO1 YME1L1 YTHDF1 ZC3H18 ZC3HAV1 ZDHHC5 ZNF318 ZNF638
Column: pnas.2409341121.sd01.xlsx-Table_S1-Unnamed_1

Paper: PMC11348294
